Paper: PMC8450587
Source: Rummagene, which extracts columns of genes from supplementary tables. Genes are given as human symbols even where the study used another organism, and not in the table's order.

Column: fcell-09-718624.nxml--Unnamed_0
Caption: 15 genes that passed our tests and were determined as potential prognostic genes (Supplementary **Table 2**)  Prognostic genes obtained from the LASSO Cox regression modelZFP90UHRF2SELPLGPLD3PLCB4IFNGR1DLEU2ATP6V1E1ANXA5
Genes (8): UHRF2, IFNGR1, PLCB4, ANXA5, ZFP90, PLD3, SELPLG, ATP6V1E1
